Paper: PMC9621131
Gene lists read by software from the paper's tables and supplementary files (Rummagene). Names were converted to human gene symbols, whatever the organism studied; row order is not kept.

Column: jci-132-158309-s158.xlsx-Supplemental_Table_3-Supplemental_Table_3_Gene_expression_profile_of_differentially_expressed_inflammatory_genes_from_RNA-seq_of_siBAF60c_vs_siControl_in_HASMCs; jci-132-158309-s158.xlsx-Supplemental_Table_3-Unnamed_1
Caption: Supplemental tables 1-4
Genes (26): CCL2, CCL20, CCL5, CXCL1, CXCL11, CXCL16, CXCL2, CXCL5, CXCL9, IL10RA, IL12B, IL15RA, IL17B, IL18RAP, IL1B, IL33, NFKBIA, SELE, TLR1, TLR2, TLR3, TNFAIP2, TNFAIP3, TNFRSF10C, TNFSF10, TNFSF4
